Source: Rummagene, which extracts columns of genes from supplementary tables. Genes are given as human symbols even where the study used another organism, and not in the table's order.

Genes (8): GAPDH, CFD, CEBPA, LEP, FASN, ADIPOQ, FABP4, RETN
Column: 41467_2025_67608_MOESM1_ESM.pdf-16-Unnamed_0

Paper: PMC12830962
